Paper: PMC12211939
Gene lists read by software from the paper's tables and supplementary files (Rummagene). Names were converted to human gene symbols, whatever the organism studied; row order is not kept.

Column: 12885_2025_14451_MOESM1_ESM.docx-0-Gene_name
Genes (186): ACBD5, AGFG2, AIDA, ALDH5A1, ANTXR1, AP3S2, ARFGAP3, ARHGAP35, ARRB1, ATG2A, ATP2A3, ATP6V0D1, BAK1, BAZ1B, BCAT1, BLTP2, C8orf82, CAMSAP3, CANT1, CAPN2, CAPS, CAST, CD99, CDC37L1, CDC42EP1, CEP170B, CLCN3, CNN3, CNNM4, COL11A1, COL1A1, COL1A2, COL3A1, COPZ2, COQ9, COX6B1, CTHRC1, CYC1, DCP2, DDR1, DEPTOR, DHRS13, DHRS7B, DHRS9, DNAJC1, DPYSL3, EEF2K, ELAPOR1, ENPP4, ENY2, EPCAM, ESRP2, F13A1, FAAH2, FAH, FAM114A1, FANCI, FBP1, FBP2, FGD3, FKBP7, FKBP9, FLOT1, FLOT2, FSCN1, FST, FSTL1, FYCO1, GALNS, GBP4, GPX3, GPX7, GRK6, HMGCL, HOMER3, HPCAL1, HPN, HSBP1, HTRA3, IFT57, ISYNA1, ITGA11, KALRN, KMT2D, KRT7, LARP1B, LDHA, LMCD1, LMO7, LONP2, LOXL1, LRATD2, LRIG1, MACO1, MAP3K20, MBLAC2, MEX3C, MIER1, MKI67, MPP2, MPPE1, MRPL12, MRPL4, MT-ND4, MTCH1, MYCBP, NAGA, NAT1, NOC3L, NOL4, NOL6, NSMCE2, NSUN5, NTAQ1, PALLD, PALM2AKAP2, PAM, PAPSS2, PARD3, PCTP, PEX1, PFDN1, PFDN6, PFKFB3, PHLDA2, PIK3R2, PLA2G7, PLEK2, PLS3, PLXNA3, PPAN, PPIC, PPIF, PPP1R3D, PPP4R1, PRDX5, PSD4, PTPRF, RAB35, RABGAP1L, RBM7, RCN3, RHPN1, RIN2, RNASE1, ROGDI, RRP1B, RRP8, RTF2, SARM1, SCCPDH, SCOC, SCRIB, SEMA4C, SERINC1, SESTD1, SF3B5, SFXN1, SLC25A40, SLC52A2, SNX13, SYNGR2, TACO1, TBC1D7, TCF25, TENT4B, TFB1M, TGFBI, THEM6, THG1L, TIMM8B, TIPIN, TKT, TNS3, TOR1B, TRIM3, TSEN54, TSLIG2, USP21, UTP11, WDR46, WDR74, WRNIP1, WWOX, XTBD1, YAP1
